Paper: PMC10845725
Source: Rummagene, which extracts columns of genes from supplementary tables. Genes are given as human symbols even where the study used another organism, and not in the table's order.

Column: main.nxml-Table_1-Function
Genes (10): ATP5PF F10 F11 F12 F2 F3 F5 F7 F8 F9
